Source: Rummagene, which extracts columns of genes from supplementary tables. Genes are given as human symbols even where the study used another organism, and not in the table's order.

Genes (46): AOC3 ATOX1 ATP7A ATP7B CCL8 CCS CD274 CDKN2A COA6 COX11 COX17 CP DBH DLAT DLD FDX1 GLS H3C1 LIAS LIPT1 LOXL2 MAP2K1 MAP2K2 MT-CO1 MT-CO2 MT1A MT2A MTF1 PDE3B PDHA1 PDHB PDK1 SCO1 SCO2 SLC25A3 SLC31A1 SLC31A2 SOD1 TYR UBE2D1 UBE2D2 UBE2D3 UBE2D4 ULK1 ULK2 VEGFA
Column: pone.0325799.s005.xlsx-Sheet1-Supplementary_Table_2_The_46_cuproptosis-related_genes_screened_from_available_literature

Genes (1265): A1BG AAK1 ABHD14B ABI3 ABLIM1 ABRACL ACAA1 ACAA2 ACAP1 ACOT9 ACP5 ACSL1 ACTB ACTN1 ACTN4 ADA2 ADAM17 ADAM19 ADAM28 ADAM8 ADAP2 ADD1 ADD3 ADGRE2 ADGRG1 ADISSP ADK AFF3 AFTPH AGPAT2 AGTRAP AHNAK AHR AIDA AIF1 AKIRIN2 AKNA ALDH2 ALDH3B1 ALDOA ALOX5 ALOX5AP AMPD2 ANAPC16 ANPEP ANXA1 ANXA2 ANXA4 ANXA5 ANXA6 AOAH AP1B1 AP1S2 AP2A1 AP2S1 APBA2 APLP2 APMAP APOBEC3A APOBEC3C APOBEC3G APOL6 APPL1 AQP3 ARAP1 ARAP2 ARF6 ARHGAP15 ARHGAP17 ARHGAP24 ARHGAP25 ARHGAP27 ARHGEF3 ARID5B ARL4A ARL4C ARMH1 ARPC1B ARPC2 ARPC3 ARPC5 ARPC5L ARRB1 ARRB2 ARRDC1 ASAH1 ASGR1 ATF3 ATG16L2 ATG3 ATM ATOX1 ATP1A1 ATP1B3 ATP2B1 ATP2B4 ATP6V0B ATP6V0C ATP6V0D1 ATP6V0E2 ATP6V1B2 AZI2 B4GALT1 BACH1 BACH2 BANK1 BCAS2 BCAS4 BCKDK BCL11A BCL11B BCL2A1 BCL6 BCL7A BEST1 BHLHE40 BID BIN1 BIN2 BIRC3 BLCAP BLK BLNK BLOC1S1 BLOC1S2 BLVRA BLVRB BNIP3L BRI3 BSG BST1 BTG1 BTK BTN3A1 BTN3A2 BUB3 C11orf21 C12orf57 C12orf75 C19orf38 C1orf162 C1orf21 C5AR1 C9orf72 CA5B CACUL1 CALHM2 CALHM6 CALM1 CALM2 CALM3 CALML4 CALR CAMK1 CAMK1D CAMK4 CAMKK2 CAPG CAPN2 CAPNS1 CAPZA2 CARD16 CARS1 CASP1 CAST CAT CBLB CBR1 CCDC32 CCDC50 CCDC88A CCDC88C CCL3 CCL4 CCL5 CCND3 CCNG1 CCNH CCPG1 CCR7 CD14 CD151 CD19 CD2 CD22 CD247 CD27 CD28 CD300A CD300C CD300E CD300LF CD302 CD320 CD33 CD36 CD37 CD3D CD3E CD3G CD4 CD40 CD5 CD55 CD58 CD6 CD63 CD68 CD69 CD7 CD72 CD74 CD79A CD79B CD82 CD83 CD86 CD8A CD8B CD96 CD99 CDA CDC25B CDC42EP3 CDC42SE2 CDCA7L CDK2AP2 CDKN1A CDKN1C CDKN2D CEBPB CEBPD CEP78 CERT1 CFD CFL1 CFLAR CFP CHCHD10 CHD9 CHMP4B CHP1 CHST12 CHST15 CIAO2A CIITA CIMAP1B CITED2 CKB CKLF CLASRP CLEC12A CLEC2B CLEC2D CLEC4A CLEC7A CLIC1 CLIC3 CLTA CMC1 CMTM6 CNIH4 CNPY3 COBLL1 COMMD9 COMT CORO1B COTL1 CPNE5 CPPED1 CPVL CRIP1 CRTAP CSF1R CSF3R CSGALNACT2 CSRNP1 CST3 CST7 CSTA CSTB CTBS CTNNA1 CTNNB1 CTSB CTSC CTSD CTSH CTSL CTSS CTSW CTSZ CUX1 CX3CR1 CXCL16 CXCL8 CXCR4 CXCR5 CXXC5 CYB561A3 CYBA CYBB CYRIA CYRIB DAPK1 DAPP1 DBI DDAH2 DDIT4 DDX21 DDX60L DENND10 DENND2D DENND3 DERL1 DGCR6L DGKA DGKZ DHRS7 DIAPH1 DICER1 DIP2A DMXL1 DMXL2 DNAJB1 DNAJB12 DNAJC1 DNAJC10 DNMT1 DOCK2 DOCK8 DOK2 DOK3 DPEP2 DPYSL2 DRAM2 DSTN DUSP1 DUSP2 DUSP6 DYNC1LI1 DYNLL1 EAF2 EEF1B2 EEF1G EEIG1 EFHD2 EIF3E EIF4A1 EIF4E2 EIF4EBP1 EMB EMILIN2 ENY2 EPB41 EPN1 ERGIC1 ERP44 ETS1 ETS2 EVI2B EVL EZR FAM107B FAM110A FAM120A FBL FBP1 FBXL5 FBXW5 FCER1G FCER2 FCGR2A FCGR2B FCGR3A FCGRT FCHSD2 FCMR FCN1 FCRL1 FCRL6 FCRLA FGD2 FGFBP2 FGL2 FGR FKBP11 FKBP15 FKBP1A FKBP5 FLII FLNA FLT3LG FMNL1 FOLR3 FOS FOSB FOSL2 FOXO3 FOXP1 FPR1 FTH1 FTL FYB1 FYN G0S2 G6PD GAA GAB2 GABARAP GABARAPL1 GADD45B GAPT GAS7 GATA3 GBP1 GBP2 GBP5 GCA GCC2 GCH1 GDI2 GGA2 GIMAP1 GIMAP4 GIMAP5 GIMAP7 GK GLB1 GLIPR1 GLIPR2 GLRX GLUL GNAI2 GNAQ GNB1 GNB2 GNG10 GNG2 GNG5 GNG7 GNLY GNPTAB GNS GOLGA7 GPBAR1 GPCPD1 GPR183 GPRIN3 GPX1 GRB2 GRINA GRK2 GRN GSTK1 GSTO1 GSTP1 GUCD1 GUK1 GYPC GZMA GZMB GZMH GZMM H1-4 H3-3A H4C3 HACD4 HCK HCST HDAC9 HDLBP HEBP1 HERPUD1 HEXB HHEX HIF1A HINT1 HIP1R HIPK3 HK1 HK3 HLA-C HLA-DMA HLA-DMB HLA-DOA HLA-DOB HLA-DPA1 HLA-DPB1 HLA-DQA1 HLA-DQB1 HLA-DRA HLA-DRB1 HLA-DRB5 HM13 HMGN1 HMOX1 HMOX2 HOPX HRH2 HSBP1 HSH2D HSPA1A HSPA5 HVCN1 ICAM1 ID2 IDH2 IER2 IER3 IER5 IFI27L2 IFI30 IFI35 IFI6 IFITM1 IFITM2 IFITM3 IFNGR1 IFNGR2 IFT57 IGSF6 IKZF3 IL10RA IL10RB IL17RA IL1B IL27RA IL2RB IL2RG IL32 IL4R IL6ST IL7R ILK IMPDH1 IMPDH2 INPP4B INPP5D INSIG1 IQGAP1 IQGAP2 IQSEC1 IRAK3 IRF1 IRF5 IRF7 IRF8 IRS2 ISG15 ITGAE ITGAL ITGAX ITGB1 ITGB2 ITGB7 ITK ITM2A ITM2B ITPK1 ITPR1 ITSN2 JAK2 JAML JCHAIN JMJD1C JPT1 KCNAB2 KCNE3 KCTD12 KDM1B KDM6B KIAA0040 KIAA0513 KIF2A KLF10 KLF12 KLF4 KLF6 KLRB1 KLRD1 KLRF1 KLRG1 KYNU LAMP2 LAMTOR2 LAMTOR4 LAP3 LAPTM4A LAPTM5 LASP1 LAT LAT2 LBH LCK LCP1 LCP2 LDHA LDHB LDLRAP1 LEF1 LEPROT LEPROTL1 LGALS1 LGALS2 LGALS3 LGALS9 LHPP LILRA1 LILRA2 LILRA5 LILRA6 LILRB1 LILRB2 LILRB3 LIME1 LIMS1 LITAF LMBRD1 LPCAT2 LRP1 LRRC25 LRRFIP1 LRRFIP2 LRRK2 LSM10 LST1 LTA4H LTB LTBR LY86 LY9 LY96 LYAR LYN LYST LYZ MACF1 MACROH2A1 MAFB MAL MAML2 MAN2B1 MANBA MAP1LC3B MAP2K3 MAP3K1 MAP3K11 MAP3K3 MAP3K8 MAP4K1 MAPKAPK3 MAPRE2 MARCKS MATK MBD2 MBD4 MBP MCL1 MCOLN1 MCTP1 MCTP2 MCUB MED10 MED13L MED15 MED29 MEF2A MEF2C MEGF9 MFSD1 MGAT1 MGAT4A MICAL1 MICU1 MID1IP1 MIDN MIEN1 MIIP MIS18BP1 MKNK2 MNDA MPEG1 MPHOSPH8 MPP1 MRPL10 MS4A1 MS4A6A MS4A7 MSN MSRB1 MT2A MTHFD2 MTHFS MTMR14 MTPN MTSS1 MVP MX2 MXD1 MYC MYD88 MYL12A MYL6 MYO1F MYO1G MYO9B MZT2A MZT2B NAAA NADK NAGA NAGK NAMPT NANS NAPRT NBN NBPF10 NBPF14 NCF1 NCF2 NCF4 NCOA2 NCOA3 NCOA4 NCR3 NDFIP1 NDUFB5 NDUFB7 NDUFS5 NDUFV3 NEDD9 NELL2 NFAM1 NFATC2 NFATC3 NFKB2 NFKBIA NFKBID NFKBIZ NGLY1 NHERF1 NIBAN3 NICOL1 NINJ1 NKG7 NLRP3 NMI NOP10 NOP53 NOP58 NOSIP NOTCH2 NPC2 NPM1 NR4A1 NRROS NT5C NUCB2 NUCKS1 NUDT16 NUMB NUP214 NUP58 OAS1 OAZ1 OAZ2 OCIAD2 ODC1 OFD1 OGFR OGFRL1 OPTN ORAI2 OSTF1 OXNAD1 P2RX1 P2RY13 P2RY8 P4HB PAG1 PAK1 PALM2AKAP2 PAPSS1 PAPSS2 PARP1 PARP14 PARP15 PARP8 PARVG PASK PATL2 PAX5 PAXX PBXIP1 PCBP1 PCED1B PDE3B PDE4B PDIA3 PDIA6 PDLIM1 PDLIM5 PEBP1 PELI1 PER1 PFKFB3 PFN1 PGAM1 PGD PGLS PHACTR1 PHF1 PHF21A PHTF2 PICALM PIK3AP1 PIK3IP1 PIK3R1 PIK3R5 PIKFYVE PILRA PIM1 PIM2 PIM3 PKIG PLAAT4 PLAC8 PLAGL2 PLAUR PLBD1 PLCB2 PLCG2 PLD4 PLEK PLEKHA2 PLEKHB2 PLEKHF2 PLIN2 PLIN3 PLK3 PLP2 PLPP5 PLSCR1 PLXDC2 PLXNB2 PNOC PNPLA6 PNPLA8 POLD4 POU2AF1 POU2F2 PPM1K PPP1CA PPP1CB PPP1R15B PPP1R18 PPP2R5C PPP3CA PPP3CC PPT1 PRAM1 PRCP PRDM2 PRDX2 PRDX3 PRELID1 PREX1 PRF1 PRKCB PRKCD PRKCH PRMT2 PRMT2IP PRSS23 PSAP PSIP1 PSMA4 PSMB3 PSTPIP2 PTAFR PTGDR PTGER2 PTGER4 PTPN18 PTPN4 PTPN6 PTPN7 PTPRCAP PTPRE PTTG1IP PXK PXN PYCARD PYGL PYHIN1 QKI QRSL1 RAB10 RAB11FIP1 RAB1B RAB24 RAB27A RAB29 RAB30 RAB31 RAB32 RAB37 RAB5IF RAB9A RABEP1 RABGAP1L RAC1 RALB RALGDS RALGPS2 RAP1B RARA RASA3 RASAL3 RASGEF1B RASGRP4 RASSF1 RASSF2 RASSF4 RB1 RBL2 RBM47 RBP7 RBPJ RCAN3 RCC1 RCSD1 REEP5 REL RELT RETN RGCC RGS10 RGS19 RGS2 RHOB RHOC RHOG RHOH RIC3 RILPL2 RIN3 RIOK3 RIPK2 RIPOR1 RNASE6 RNASET2 RNF125 RNF13 RNF130 RNF141 RNF144B RNF149 RNF166 RNF19A RNF213 RNH1 RNPEP RORA RP2 RPL10A RPL13 RPL13A RPL14 RPL23A RPL3 RPL30 RPL32 RPL36 RPS10 RPS12 RPS13 RPS15A RPS18 RPS21 RPS25 RPS27 RPS27A RPS29 RPS3 RPS3A RPS4X RPS4Y1 RPS5 RPS6 RPS6KA1 RPSA RRBP1 RRP12 RSBN1 RTN3 RTN4 RUBCNL RUNX3 RXRA S100A10 S100A11 S100A12 S100A4 S100A6 S100A8 S100A9 S1PR1 S1PR5 SAMD3 SAMHD1 SAMSN1 SARAF SASH3 SAT1 SATB1 SBDS SCIMP SCLT1 SCML4 SCP2 SCPEP1 SDCBP SDF2L1 SEC11A SEC14L1 SEC61B SEL1L3 SELENOM SELENOS SELENOW SELL SELPLG SERINC5 SERPINA1 SERPINB1 SERTAD2 SGK1 SH2D2A SH2D3C SH3BGRL3 SH3BP1 SH3BP2 SH3BP5 SH3YL1 SHKBP1 SHMT2 SIDT2 SIGIRR SIGLEC10 SIRPB1 SKAP1 SKAP2 SLA2 SLAMF7 SLC11A1 SLC16A3 SLC25A37 SLC2A6 SLC31A2 SLC38A1 SLC43A2 SLC6A6 SLC75A1 SLC7A7 SLC8A1 SLFN5 SMAP2 SMARCB1 SMC6 SMCO4 SMIM14 SMS SNAP23 SNAP29 SNRK SNRPN SNX10 SNX18 SNX2 SNX22 SNX27 SNX29 SNX3 SOD2 SORL1 SP100 SP110 SP140 SPG21 SPI1 SPIB SPINT2 SPN SPOCK2 SPON2 SPTAN1 SPTBN1 SPTLC2 SQOR SRA1 SRGN STAT1 STAT2 STAT4 STK10 STK17A STK38 STOM STX10 STX11 STX7 STXBP2 SULT1A1 SUN2 SUPT4H1 SURF4 SWAP70 SYK SYNE1 SYNE2 SYNGR2 SYPL1 SYTL3 SYVN1 TALDO1 TAP1 TBC1D10C TBC1D22A TBC1D8 TBX21 TBXAS1 TC2N TCF4 TCF7 TCF7L2 TCIRG1 TCL1A TECR TENT5A TESC TESPA1 TET2 TFDP2 TFE3 TGFB1 TGFBI TGFBR3 THEM4 THEMIS2 THOC3 TIMM8B TIMP1 TKT TLE5 TLN1 TLR2 TMC8 TMEM107 TMEM109 TMEM123 TMEM154 TMEM167A TMEM176A TMEM176B TMEM205 TMIGD2 TMT1A TNF TNFAIP2 TNFAIP3 TNFAIP8 TNFRSF13B TNFRSF13C TNFRSF1A TNFRSF1B TNFSF10 TNFSF13 TNFSF13B TOB1 TOM1 TOMM7 TOR3A TPD52 TPP1 TPST2 TRABD2A TRAF5 TRAPPC5 TRAT1 TREM1 TREX1 TRIB1 TRIM38 TSEN34 TSEN54 TSG101 TSHZ2 TSPAN13 TSPAN14 TSPAN3 TSPAN32 TSPO TSPYL1 TTC38 TTC39C TTN TUBB4B TUT7 TXN TXNDC17 TXNIP TYMP TYROBP UBE2A UBE2D1 UBE2J1 UBE2R2 UBXN11 UNC119 UNC93B1 UQCRC1 UTRN UVRAG VAMP2 VAMP3 VAMP5 VASP VAV1 VCAN VIM VMA21 VMP1 VPREB3 VPS35 VPS53 VSIR WARS1 WASHC4 WDFY4 WDR74 WSB1 XBP1 YBX3 YPEL2 YWHAE YWHAQ ZAP70 ZBTB1 ZBTB38 ZCCHC7 ZDHHC7 ZEB2 ZFAND5 ZFP36 ZFP36L1 ZMIZ1 ZNF106 ZNF107 ZNF267 ZNF385A ZNF428 ZNF581 ZYX
Column: pone.0325799.s011.xlsx-Sheet1-Unnamed_6

Genes (9): ANXA1 GZMA IL16 LGALS9 MIF RETN TNF TNFSF13 TNFSF13B
Column: pone.0325799.s012.xlsx-Supplementary_Table_7_xlsx-Unnamed_2

Genes (11): CAP1 CD4 CD44 F2R FPR1 PTPRC TLR4 TNFRSF13B TNFRSF13C TNFRSF1A TNFRSF1B
Column: pone.0325799.s012.xlsx-Supplementary_Table_7_xlsx-Unnamed_3

Paper: PMC12194219
